Gene lists read by software from the paper's tables and supplementary files (Rummagene). Names were converted to human gene symbols, whatever the organism studied; row order is not kept.

Genes (24): CD14 CD163 CD19 CD2 CD68 CD79B CDH5 COL1A2 CPA3 DCN JCHAIN LUM MKI67 MS4A1 MZB1 NCOR2 PCNA PECAM1 SRGN TOP2A TPSAB1 TPSB2 VWF XBP1
Column: mmc1.pdf-0-PTPRC

Genes (6): ANPEP ETNK1 GUCA2A GUCA2B NTHL1 PHGR1
Column: mmc1.pdf-3-AQP8

Genes (5): CA2 CA4 CD177 MS4A12 SLC26A3
Column: mmc1.pdf-3-Unnamed_1

Genes (6): FRMD1 HSP90B1 MT-ATP6 MT-CO2 MT-ND3 TMSB10
Column: mmc1.pdf-3-Unnamed_2

Genes (20): ADIRF CA2 CALM1 CBR1 CFL1 CIB1 CSTB FXYD3 GPR15LG KRT19 LGALS4 RAB11A S100A10 SH3BGRL3 SUCLG2 TMEM54 TSPAN1 TSPAN8 YIF1A YWHAZ
Column: mmc1.pdf-7-Unnamed_12

Genes (200): ABCA1 ABI1 ACVR1B ACVR2A ADGRE1 ADM ADORA2B ADRM1 AHR APLNR AQP9 ATP2A2 ATP2B1 ATP2C1 AXL BDKRB1 BEST1 BST2 BTG2 C3AR1 C5AR1 CALCRL CCL17 CCL2 CCL20 CCL22 CCL24 CCL5 CCL7 CCR7 CCRL2 CD14 CD40 CD48 CD55 CD69 CD70 CD82 CDKN1A CHST2 CLEC5A CMKLR1 CSF1 CSF3 CSF3R CX3CL1 CXCL10 CXCL11 CXCL6 CXCL8 CXCL9 CXCR6 CYBB DCBLD2 EBI3 EDN1 EIF2AK2 EMP3 EREG F3 FFAR2 FPR1 FZD5 GABBR1 GCH1 GNA15 GNAI3 GP1BA GPC3 GPR132 GPR183 HAS2 HBEGF HIF1A HPN HRH1 ICAM1 ICAM4 ICOSLG IFITM1 IFNAR1 IFNGR2 IL10 IL10RA IL12B IL15 IL15RA IL18 IL18R1 IL18RAP IL1A IL1B IL1R1 IL2RB IL4R IL6 IL7R INHBA IRAK2 IRF1 IRF7 ITGA5 ITGB3 ITGB8 KCNA3 KCNJ2 KCNMB2 KIF1B KLF6 LAMP3 LCK LCP2 LDLR LIF LPAR1 LTA LY6E LYN MARCO MEFV MEP1A MET MMP14 MSR1 MXD1 MYC NAMPT NDP NFKB1 NFKBIA NLRP3 NMI NMUR1 NOD2 NPFFR2 OLR1 OPRK1 OSM OSMR P2RX4 P2RX7 P2RY2 PCDH7 PDE4B PDPN PIK3R5 PLAUR PROK2 PSEN1 PTAFR PTGER2 PTGER4 PTGIR PTPRE PVR RAF1 RASGRP1 RELA RGS1 RGS16 RHOG RIPK2 RNF144B ROS1 RTP4 SCARF1 SCN1B SELE SELENOS SELL SEMA4D SERPINE1 SGMS2 SLAMF1 SLC11A2 SLC1A2 SLC28A2 SLC31A1 SLC31A2 SLC4A4 SLC7A1 SLC7A2 SPHK1 SRI STAB1 TACR1 TACR3 TAPBP TIMP1 TLR1 TLR2 TLR3 TNFAIP6 TNFRSF1B TNFRSF9 TNFSF10 TNFSF15 TNFSF9 TPBG VIP
Column: mmc2.xlsx-Table_S3-Table_S3_Gene_sets_for_calculating_signature_scores

Genes (38): AIM2 ANXA1 BLNK CD14 CD276 CD44 CXCL10 CXCL9 HMOX1 ICAM1 IFIT1 IFIT2 IFIT3 IFITM3 IL1RN IL33 ISG15 ITGA2 LGMN MMP7 MX1 MX2 NOX1 OAS1 OAS2 OAS3 PLA2G2A PLA2G2D PLAT PLAUR PPARG PTGES REL RETNLB SCARB1 TIRAP TLR2 TNFRSF12A
Column: mmc2.xlsx-Table_S3-Unnamed_1

Genes (140): ADAMTS12 ADAMTS2 ADGRE1 ADGRF5 ADGRG3 ADM ALOX15 ARID5A ATP11A BATF BEX1 BHLHA15 BHLHE40 C4BPB CASS4 CATSPERB CCL11 CCL20 CCR3 CD38 CD82 CDH5 CDHR1 CHI3L1 CHODL CHRDL2 CHST15 CLEC7A COL15A1 COL4A1 COL5A2 COL6A3 CSF3 CSF3R CST7 CXCL1 CXCL3 CXCL6 CYP4X1 CYSLTR2 DUOX1 DUOX2 DUOXA1 DUOXA2 DUSP10 DYSF EBF3 EFNA1 EGR2 ELOVL5 ENKUR EPOP ERO1A EVA1A F2RL2 FBXO6 FCGR2A FCGR3A FSCN1 FUT7 FUT8 GBP5 GFPT2 GIP GLT1D1 GREM1 GZMB HEG1 HGF HPCA HSPA6 HTRA3 ICAM1 IGF2BP3 IL4I1 IL6 IRAK2 IRAK3 ITGA11 JSRP1 KCND3 KCNN3 LAX1 LGI2 LILRA1 LILRA2 LILRA6 LILRB2 LILRB3 LRP8 LRRC8E LRRK2 LYN MCOLN3 MCUB MEFV MICB MMP19 MMP9 NEUROD1 NLRP3 NNMT NRIP3 OLR1 OSCAR PAPPA PCDH17 PDCD1 PFKFB3 PI3 PILRA PLA2G3 PRF1 PSMB9 PTGES RASGRP4 RIPK2 ROBO1 S100A12 S100A8 SACK1A SERPINF2 SLC6A6 SOCS1 SPNS2 SRPX2 ST3GAL1 STS STX11 TCN1 TESC TG TMPRSS3 TNFRSF4 TNFRSF8 TNNC1 UBE2L6 VLDLR WNT5A ZNF469
Column: mmc2.xlsx-Table_S3-Unnamed_2

Genes (22): CARD9 EBF1 EP300 FUT4 GPR35 HNF4A IFIH1 IKZF1 IL12B IL23R IL2RA INPP5E JAK2 LRRK2 NFKB1 NKX2-3 NOD2 PRDM1 PTPN22 SLC22A5 SMAD3 TYK2
Column: mmc2.xlsx-Table_S3-Unnamed_4

Genes (25): ACKR1 ANXA1 CCL3 CCL3L1 CCL4 CCR1 CCR5 CXCL1 CXCL10 CXCL11 CXCL16 CXCL2 CXCL3 CXCL5 CXCL8 CXCL9 CXCR3 CXCR6 DUOX2 DUOXA2 FPR1 FPR2 IL1B IL1R2 SAA1
Column: mmc2.xlsx-Table_S4-Unnamed_1

Genes (8): CD14 CXCL16 CXCR6 DUOX2 EPCAM FOXP3 FPR2 SAA1
Column: mmc2.xlsx-Table_S6-Table_S6_Antibodies_used_in_mIHC_assays

Paper: PMC12793750
